Paper: PMC7520312
Gene lists read by software from the paper's tables and supplementary files (Rummagene). Names were converted to human gene symbols, whatever the organism studied; row order is not kept.

Column: JCMM-24-10100-s001.docx-0-Gene
Caption: Buffer2 and PrimeScript reverse transcriptase Enzyme Mix 1 (Takara Biotechnology Co., Ltd). Primers (Table **S1**)  Table S1  Click here for additional data file
Genes (14): SLC5A1, GPRC6A, SLC38A2, SLC7A1, FFAR1, FFAR3, SLC1A1, SLC7A9, SLC2A2, SLC1A5, PNPLA2, SLC7A7, TFAM, FFAR2
